Paper: PMC5923844
Gene lists read by software from the paper's tables and supplementary files (Rummagene). Names were converted to human gene symbols, whatever the organism studied; row order is not kept.

Column: ijerph-15-00802.nxml--Indexes_Number
Caption: We further divide the factors affecting the level of each ecological health grade in **Table 4**  Relative deviation of the 17 factors in different ecosystem health regionsVery GoodC1C2C3C4C5C6C7C8C9C10C11C12C13C14C15C16C17
Genes (10): C12orf57, C2, C3, C4A, C5, C6, C7, C9, PLAC8, SUPT20H
